Paper: PMC3605242
Gene lists read by software from the paper's tables and supplementary files (Rummagene). Names were converted to human gene symbols, whatever the organism studied; row order is not kept.

Column: 1752-0509-7-12.nxml--Gene_symbol; 1752-0509-7-12.nxml--Gene_cancer_hallmark
Caption: to the cancer hallmarks described by Hanahan and Weinberg [6] are presented in Table **3**  GO biological process terms of 17 differentially expressed genes mapped to the hallmarks of cancerKLK6IRAK1CDC7CHEK1BUB1CHEK2STC2DAB2VIMFOXL2LCN2PGRARIGF1RLYNIGFBP7CLU
Genes (17): VIM CDC7 FOXL2 LYN IRAK1 DAB2 STC2 BUB1 LCN2 AR KLK6 CHEK1 IGFBP7 CLU PGR CHEK2 IGF1R

Column: 1752-0509-7-12-S1.xls-Up-regulated-Unnamed_1
Caption: systems biology approach to integrate diverse data resources as described in the Methods section. 2**1**  Additional file 1List of up- and down-regulated genes in the TCGA dataset  Click here for file
Genes (1344): TIMM8B SCD CDC23 TMEM39B MEOX1 DXO S100A4 GPC4 PLOD1 SF3B4 PCK1 TBCE ZBTB35 GPS1 CLEC5A ZSCAN16 FOSL2 PYCR3 OIP5 IDH2 GOLT1B CLUL1 EIF2AK2 CDKN2C RNF7 SMC4 NETO2 MST1 VGLL1 KLK5 SUSD4 PHF20L1 ZMYM1 WDR3 SLC25A13 FHL2 CDK4 MMP1 CHD7 MAD2L1 PHTF2 ZNF217 PAFAH1B3 ASPM MUC16 NUP107 COX6B1 AIRIM FCGR2B TRMT1 PSMC4 BUD23 ESF1 CARHSP1 DEPDC1 PRAF2 WDR62 SCGB1D1 CRABP2 GABPB2 PRSS21 MRPL2 RAB2A CKAP5 AKR1B1 ENO1 CHODL GNPDA1 NMU PNOC TRAPPC3 PRELID3B SLC17A5 GAB2 COXFA4L2 SLC52A2 PAXIP1 HERC5 CLDN16 IGF2 DRAP1 DYRK2 KCNK5 MYO9B NCAPH DNMT3A EPYC NCAPG PIP5K1A H2AC17 IGFBP2 PNO1 NUAK2 SDC1 LUM TWIST1 NFE2L3 BAK1 LPIN1 VPS8 SFXN1 IMPDH1 NDC80 FAM111A SPATS2 SUGCT TSNAX KLHL23 DDX49 CHCHD3 THBS1 RAD51AP1 INPPL1 RFWD3 CHKA KIF3C CHEK2 ZNF146 PRKCI MRPS17 TDP1 CSTA MAN2B1 PTTG1 PEG10 ING4 DERL1 CHST2 PPT1 NOX4 SCEL SLC16A1 STC2 EBNA1BP2 PRAME PFDN4 OAS1 BUD31 PHLDA2 TNFRSF11B AIM2 PCCB ABHD11 SERPINE1 NDUFA9 OVOL2 IFIT2 WDR12 SLC5A3 HIKESHI SETDB1 UPK3B FKBP10 ITGB5 NECTIN2 BMAL2 CASP8AP2 DFFB GGH CAD KRT17 DKC1 GATAD2A DARS2 UBP1 NRAS C1orf116 PLK1 ADA NCAPG2 ZNF669 CKS2 BPGM PMS2 SEC24A MTHFD2 AUP1 SLC4A2 HSPA4 SNRPA1 TMPO FBN2 CDKN2A OAS2 MMP10 MFAP2 MRPL11 SNRPB2 PFDN2 PYCR1 RAB5IF CHI3L1 PRSS8 COPG1 PXMP4 GRB2 ATF7IP KRT5 KCNMB4 DVL3 RPP25 CSNK1D OPLAH S100A2 PPIB EXT1 RMND5A CTPS1 TARS2 PUS7 CENPF NDC1 PTCD3 ZNF257 COL10A1 TARBP2 MRPL4 RSAD2 CCNF ALK FNBP1L TUBA4A CDC20 GIPC1 H2AC25 SRPK1 ZNF16 C8orf33 FGF9 PLK4 SERTAD3 SNX10 KIF15 FJX1 WNT7A SNTB1 YAP1 TYW2 KIF4A H2AC11 SCG5 TUBA1C CAPRIN2 TAF11 CDC6 CXCL9 SSBP3 LRFN4 SCG2 GDPD3 PRC1 VAX2 ITGB8 CTSV YPEL1 EXOSC5 ZNF184 FNBP4 RAD51 STK17B TIGAR NUP42 CD163 SYT11 MRPL12 BGLAP PKN1 CLCC1 CCNE1 SNRPB DIRAS2 LRP8 PARP12 NDUFS6 ADM DEF8 COPS5 FKBP3 TIMM17B TOP1 SDS EBP FLAD1 MYCL PCNA SYT17 H3C8 ADAMDEC1 SOX11 ZGPAT NEIL3 GSK3B COL3A1 ATP5MF TIA1 ISG15 EIF4EBP1 TIMCC GNL3 SLC2A4RG POLA2 ZNF7 AURKB KCMF1 RUNX3 TASOR2 NID2 POLQ PMM2 SRD5A1 TPI1 GTF2H4 MOB1A RAE1 POGK DNAJC10 SMARCC1 NPM3 JUN ABCC1 HMMR C5orf22 ACOT7 NUP210 IFRD1 ANP32E TCERG1 CHEK1 STXBP6 ZWILCH INTS8 TGM1 RAB32 PRCC SLC2A1 ST6GALNAC5 TFAM RFX5 REEP4 KIFC1 PELI2 CMC2 CYCS NREP JADE3 PSMA7 AHCTF1 DHFR PPAN DPM1 SLC36A1 COL16A1 PAICS CXCL8 KRT7 TFDP2 LMO3 THOC6 IRF3 KIF18A TEX10 FARSA OGDHL DTYMK ANKRD27 HMGA2 ABCA1 KLK8 PGM1 PCP4 GDPD5 DUSP5 VCAN ROR1 BOP1 YEATS4 MTERF3 RAD54L KRT15 THAP12 PSME4 APOBEC3B KPNA2 ZNF430 LIME1 H2AC8 NTF3 CASP6 RBM28 INTS6 TUFT1 FASTK OASL CLDN6 SFMBT1 PARP2 KIF1A MXD3 INAVA CORO1C DUSP6 DGAT1 MAGOH IGFBP3 SLC1A3 DR1 PCBP4 CPOX SLC43A3 LGR4 MCCC1 GPX3 ABT1 SPON1 SERPINH1 CCNB2 BUB1B SLC5A6 NEU1 PRPF3 PGD H4C8 IGF2BP2 ABCC10 ZDHHC18 ZZZ3 POLB OXCT1 CLIC3 RAP1GAP DHTKD1 AP1G2 DDIT3 HOMER1 MX2 FN1 KRAS NDUFS1 FERRY3 C21orf91 XAF1 SUB1 MMP11 PRRX2 ALG8 CIT KRT14 SAR1B PLD3 MED28 MT1E KLK6 BRAF FAAP100 MCM5 MED8 CORO1A ZNF117 RRM2 NUDT1 RHBDF2 FAM32A CXCL11 GNL2 RALA CPSF4 PDCD10 NPY LRRN2 PCLAF JARID2 SAR1A CDCA3 IFIH1 RB1CC1 SLC25A36 DOK5 MSX1 SH2D2A CCL20 RNF44 H3C4 ATP1B3 IRF1 TMEM45A FCGR1A EZH2 TNC ZNF107 SKP2 SIGLEC1 PCNT SCNM1 INTS13 TM7SF2 GZMB MAPKAP1 DSC2 PHYH SFN SAMD9 PIM1 LYPLA1 IFIT3 PIK3R3 NUP155 FAM216A ARHGAP29 YARS1 PUF60 PLXNA1 CEMIP CCNL2 GADD45A UBE2S APOOL FXYD7 RLF H2AZ1 RPN1 ANPEP NNMT PLAC1 PAK1 MTCH2 NUCKS1 CDK2 GPRC5B MYBL1 NDUFS8 LRRC14 TMPRSS4 SMG5 FASTKD1 PDCD5 CA9 ATXN3 WWTR1 ASF1B S100A1 GANAB CENPA PLAAT1 TNFAIP6 TAP1 LSM2 COA1 EPHB3 EML4 RFC3 CFB TUBB3 DONSON CLEC7A TIPIN VEGFA CXCL1 UPF3B FBXO46 NEO1 CENPE ARF5 HSD17B14 KIF23 CCDC51 ACTR2 ATP13A3 GTPBP3 IL32 TRIP13 EPS15L1 TBCC VAV3 LRP6 EHMT2 RNASEH1 GMNN ATP5ME FASTKD3 SLC29A2 BLM AGBL5 INTS7 RNF24 PALB2 CEBPG CTSA HSPA14 ASNS SYNGR3 DBN1 SRPX2 GLRX2 FAM90A1 RIT1 ZNF250 GSTM3 BIRC5 DECR2 CKS1B COX5B MRPS15 CCDC6 H4C3 ZNF133 UPP1 MRPL35 ARHGAP12 PTS GTF2IRD1 UCHL5 NIPSNAP1 TCOF1 H2AX ADNP ZNF668 MST1R MRPS12 BCAM SLC6A8 DTL FANCG HMBS CCNE2 SUV39H1 ALS2CL CPSF1 SULT1C2 CBLC DEFB1 ENO2 CDKN3 CPNE1 XPOT KIF11 MMP12 CDCA4 YEATS2 ACTR3 OAS3 MTIF2 PA2G4 PPAT MYO10 MCL1 TRIB2 MT1G RFXANK TEAD4 SSBP1 RND3 EPHA2 AGO3 GOLGA8A ARPC1B TNNT1 KIF22 CBX3 DENND4B FBXO28 MCM10 CLCN2 INHBB SHCBP1 EMG1 COL1A2 SNCG MSH2 GABRE MAGEA11 E2F8 POLE CDC25A APOBEC3A UCKL1 MYL6B DSN1 PSME2 TNNI3 POLR2H CDC73 ACTL6A ALPL STIP1 PARP1 CSE1L GALE B4GALT2 ESPL1 GINS1 TAF5 LAMC1 GPSM2 HP1BP3 KIF5C CELSR3 MCUR1 PARPBP EXOSC4 IFI44 LRRC15 SPAG5 PBK SERTAD2 DAXX ARIH1 CYRIB BASP1 IRX5 TMEFF1 KANSL2 CLIC5 CDCA8 IGF2BP3 SLC38A2 RFC2 ADCY7 FMR1 GTPBP2 CCNA2 CALU NASP KIF20A PRIM1 DCUN1D1 TUBB2B ERCC6L USP5 DPP3 RFC4 APBA2 NCAPD3 PPFIBP1 ZC3H3 AK2 ZNF623 B4GALT3 SFT2D2 EIF4E2 ITCH MRPS30 GTSE1 SPRY4 LMNB2 MTF2 RRAGC STMN1 STAB1 TEDC2 TMEM132A EIF4G1 PPIH HACL2 PFKP PAX8 KLHDC3 CLPB REC8 RSRP1 ZNF93 EGLN1 SPDL1 PITRM1 ICAM1 ATF5 GPR19 CEP55 THBS2 CBX5 FANCI RIF1 TRIO B3GALNT1 ZDHHC13 PLAU PLTP TMSB10 NEK2 RCN2 FAAP24 LMNB1 ATP5F1E ELOVL6 NAB1 YTHDF2 MRPL42 BPNT2 PSMB2 PRKDC SMS CEP15 ABI2 MCM2 MCM7 KRT6A RPAP3 MAL TMEM267 HMGA1 DDX21 NSUN5 MARCHF6 TTK TNFSF4 MMP9 RPL39L H2BC12 SLC25A16 RACGAP1 PAIP1 PXDN ETFRF1 UBE2C H3C10 CTPS2 NT5DC2 RNASEH2A OXTR TROAP IL11RA POP7 CEP170 RPP40 CENPU MYO1B ANOS1 SS18L2 DLG1 LGMN ZNHIT1 ARMC1 FSCN1 FEN1 ERF NQO1 LRP4 FST MUTYH ATAD2 HDGF IFI27 NLRP2 CBS DLL3 THEMIS2 CDR2L ANXA3 IFIT1 COMP RAD1 HSPA9 MRTO4 RGS16 PPP1R14B INA PEA15 TDO2 COPE APLP1 BZW2 BCL7C POLR2D CACNA2D2 MRPL13 BRD9 TRIP6 LY6E COL5A1 GRINA PHACTR1 HLA-DQA1 CCNL1 DUSP2 AP2M1 SLC38A1 LRRC8D MPHOSPH10 SPOCK2 PKM MGAT4A PGGHG LAGE3 PDYN IL1RAP HOOK1 PLOD2 COL9A2 PILRB CLIP2 TACC3 ALG3 E2F3 ELOVL1 POU2F3 LAMP3 FCHO1 TTF2 UNG SLC39A4 TYMS RRP1 ZIC1 GTPBP4 H1-2 R3HDM1 UCHL1 LACTB2 LAMB1 MCM4 PLEKHF1 TIMELESS SKIC2 BID COL9A1 EGFL6 NPC1 GSPT1 SYNCRIP THUMPD2 PARP6 GTPBP8 CDC7 STAT1 TRIM24 CRABP1 USP36 PDSS1 MAP4K1 EIF6 TIMP2 FADS3 CLSTN3 GLMN TARS1 USP18 POLR2K GINS4 SLC25A32 DAZAP1 RSRC1 TSLIG2 SLC12A8 YKT6 CXCL10 DDX27 THY1 SOX4 CYBRD1 XPO1 S100A14 UCK2 S100A9 NAPG VRK1 ABCF3 ABCF1 PLEKHO1 CLDN3 GINS2 VPS45 SLC20A1 STX10 FOXM1 UTP11 PSMD2 CYC1 MAP7D1 EFNA1 RMDN1 H1-3 CRIP1 NABP2 POLD1 DNMT3B AQP5 DPEP3 CHFR ZNF692 FABP5 LAMA5 UBD KLHL24 KRT23 ZNF492 E2F1 SST MARCKSL1 APOE CXCL13 CHAF1A H2BC9 CDK5 NME4 ZWINT B4GALT5 RCN3 GMPS FAM50A LIF ZNF195 ETV5 ACP5 COL1A1 SOX12 TNFRSF12A DENND1A SPC25 FBXO5 ERMP1 PFDN6 AKAP8L DNM1L APOC1 UBE2V2 SMPDL3B DDAH2 NEFH HLTF KLK7 DNASE2 MRPL34 GPM6B ARL4C PTK7 PLAUR FAM131A PIK3CA SDHAF3 BUB1 GPATCH2 RIGI SPP1 LANCL2 C11orf24 MLF2 TAF2 DMTF1 CP ZNF136 SPAG4 CDC25B HSPBAP1 PPP2R3A PTBP2 GPRC5A RAD21 COLGALT1 CYP2J2 GREM1 MKI67 TIMM44 SERPINB5 DPH2 RGL2 KHDC4 DDIT4 ELOA ELF3 AMOTL2 RUSC1 IFI6 PTP4A3 ARPC5 PHACTR4 HSD17B10 PPP4R2 TNNC1 CLK1 OSBPL10 TFB2M TPX2 GLDC MELK PTN FBXL6 HGS SOX9 EPHB2 STAM HEATR3 PUS1 ZNF35 KPNA4 ATP5PF FADS1 TPD52L2 ZNF426 GALNT6 SULF1 ADGRB2 TUBG1 GNL3L LOXL1 MDK SORT1 DDX11 TDG PTPRG KCNMB3 LRRC40 MEST ECT2 COL5A2 SPARC MCM3 RFC5 IFI30 FGF18 APOA1 AFG3L2 TK1 ZNF124 LSM5 C1QA PRKAG2 CCNB1 C2 TMEM165 GMFB MXRA5 ZPR1 AGPS XRCC2 CKAP2 DLK1 GID8 ILF2 TNFRSF21 FAP PEX13 CACNA1A PCK2 P3H1 SQLE PRSS1 MICB YBX2 HMGB2 RASAL1 NECTIN3 PPP1R1A PSAT1 NCBP2 HACD2 CCDC59 PRPF19 ITM2C NSD2 EFEMP2 UBAP2L BST2 TFAP2A SLAMF8 MRGBP TOPBP1 SCRIB SEC61A2 KNTC1 NFKBIE JPT1 DCLRE1C ZNF512B BARD1 RYR1 G6PD CSNK2A1 SNRPE MRPL19 FOXK2 TARBP1 IER3 GCDH AADAC WASF1 PPP4C EFNA4 MALT1 TNFAIP2 SMNDC1 HPSE TFAP2C BUB3 TRPM2 TMPRSS3 RSF1 ATG101 FZD2 FZD10 ABCC5 ZNF43 PAQR4 TM4SF1 RBCK1 IRF7 CD47 EIF2B5 TGFBI SLC7A5 NRBP1 SIRT7 GBP1 RPP30 ZNF652 FOLR3 ARFGAP1 TOP2A GPAA1 LMO4 TOMM40 COL4A1 SHMT2 SV2A ADRM1 H2BC21 GDPD2 RECQL4 POLE2 THEM6 AUTS2 NUSAP1 ATP5MC1 APBB2 COL8A2 USP39 BCAT1 DNMT1 IDH1 GMIP MTARC1 CYB5R2 COL13A1 CLK2 VPS72 SHARPIN LSG1 STK38L PIMREG PHGDH CNIH4 EXO1 IRAK1 CENPN MCM6 MX1 LTBP2 SLC10A3 DHCR7 PSRC1 LIN37 LSR EXOSC9 PTH2R SS18L1 CAMTA1 DCUN1D2 HTR3A ETV4 NUP85 PI3 CAPG AUNIP LSM4 CDH6 PELI1 KRT86 NPTX2 KIF14 H2AC6 TRO SUPV3L1 SPINK5 ENC1 EDEM2 TUBB PAK1IP1 PTX3 GPI CLDN4 TRIB3 GFUS INHBA SLCO3A1 ZFP30 TMEM158 HMGB3 NARS2 KPTN AHDC1 ATP6V0B AURKA TRIB1 SLC2A6 DBF4 KRT8 PAX6 RGS1 ATP2B1 DCK IFI44L FRZB CLIC4 TTC13 SLC15A3 MYBL2 NBEAL2 STIL CSPG5 PDHX MT1X SLC39A1 F2R MKNK1 MFN1 FIRRM CHAF1B MLLT11 THBS3 SENP5 FKBP4 YRDC COL11A1 CSAD KIF2C CSTF1 DAG1 OSBPL3 PYROXD1 UBFD1 ZNF593 PREB APH1A SEMA3A FBXO17 ATP6V1B1 RBM38 CD320 CDC123 COL9A3 IL13RA2 HOMER3 MRPL15 NCAPD2 EFNA3 NDRG1

Column: 1752-0509-7-12-S1.xls-Down_regulated-Unnamed_1
Genes (802): RHOBTB1 CLEC3B ABCG2 IFT57 MAK TBC1D2B ABCA8 TGM2 CCN5 NLGN4X PENK KIF13B KATNIP HOXA4 DYNC2H1 PEMT PCCA AGR2 SRPX MLPH NFASC PAEP TRIM68 KIFAP3 PALMD SFRP4 EEIG1 BBOF1 RAMP1 EFHD1 GET1 MEIS2 IQCH DUSP11 PDK4 SPA17 FGL2 STAG3 SLC27A6 SRGAP3 PKD2 SPAG6 RRAD GIMAP4 CDO1 GNA11 MYO5C HERPUD1 ACTA2 GMPR SOCS2 PSMB10 CADPS2 TPPP3 CEP70 ACTG2 FUCA1 NT5E MYLK CLDN5 CRISP2 COX7A1 ADGRA2 SPATA7 COL15A1 DNAJC15 REEP1 LMBRD1 CMTM6 COL21A1 EMCN CES2 NEK11 GPRASP1 NBEA CRYZ ACOX2 PIPOX BANK1 RGS5 FMO2 CXCL12 AOC3 SFRP1 NR4A2 PID1 SERPING1 PLA2G2A RASL12 TRIM22 ANXA13 HOXA5 TSGA10 KIAA0232 CFAP298 CCNG1 TSNAXIP1 CITED2 PMM1 PRUNE2 FGG GJA4 ZFP36 RNASET2 CKB IFNGR1 RBL2 GCC2 IGF1R CBY1 HSPA2 CD59 DALRD3 IL7 TIPARP NCALD CALCOCO2 ANK3 DHRS3 CLN5 FBLN5 ANXA4 MGP ID4 SCAMP4 NPDC1 ADPRM FOS PODXL NTS GYPC CDKN1A MB RASGRP1 AR KLF2 AMT ZFPM2 ATP6V0D1 CCDC81 NRIP1 KLRB1 MGLL CTSK MFSD12 CST6 FYCO1 GSTA1 UNC119B MYB HSD17B8 SSBP2 PEX12 EFHC2 SLCO2A1 CCDC198 CSRP2 CTSH AOX1 FHOD3 MMP7 FBXO21 GALC LRRC23 SELENOW SARAF LTC4S MAOA HLA-DMA CA12 FHL1 RNASE1 PDGFD ALOX5AP PKP2 PIP SPARCL1 CHST1 GRAMD2B PDGFC DRC3 CAVIN1 CD74 PTPRT ID1 KCNMB1 HAMP RPS27L SPAG16 PLLP ENPP2 VIM MCAT RELN LDB2 OLFML3 H3-3B DNAI1 TSPYL1 CRIM1 CAPN2 DNAH7 ALDH6A1 CD200 CILP SOX3 PLAAT4 IRS1 SDC2 SCUBE2 PKIG LMOD1 WDR19 DPYD ADAMTS1 SLIT2 DNAI2 TPBG WFS1 PFKFB3 AUH SYPL1 ADH1B TAGLN GUCY1B1 ST6GALNAC2 PDGFRL NEK1 SERPINB1 PTGS2 PTPRN2 LCN2 AKR1C3 RPS6KA2 GALNT7 TTC19 EIF1 STAP2 MTUS1 CPA3 ZNF688 CYB5R3 PDZK1IP1 FBXW7 SORBS2 TCEAL1 ABCA5 IL33 ADRB2 PIK3R1 ARL4A PITPNC1 SERINC1 SYNE2 ZBTB20 LHFPL6 ID3 MOSPD1 SPEF1 TGFBR3 SERPINB6 TXNIP NME5 REG1A ITFG1 ANXA1 PPP1R3C DOCK1 UFC1 PITPNA BLCAP EPB41L2 CRISP3 DNMBP IFT88 JHY TFF3 SMARCA2 CEL CD302 APOBEC3G ALDH3B1 SLC26A2 RHOB PDCD4 AMPH TSPAN1 PNPLA4 OLFML1 HBB CIRBP TPRKB CDH12 BCHE SELP SERPINA3 HSPB8 HP PLSCR4 RSPH14 CD93 ANKS1A TTYH1 DNALI1 MEGF9 RGS2 SLC22A5 CCDC33 NDN BDH2 OLFM4 ELAPOR1 RASSF2 HLA-DMB AGBL2 RAB11FIP2 ACAT1 DNAI7 PRKCH KCTD12 AK1 TUSC3 GIMAP6 MYH11 TERF2IP CCND2 GABARAPL2 MITF SKAP1 GSTA3 RAB11FIP1 CASC3 GSN C11orf16 PLCB4 MNS1 CXCL2 CES1 RADX MAOB CSNK2A2 SCGB2A1 FBXL2 PLA1A MSRA DYNC2LI1 TFPI2 CHPT1 PGBD5 PAM PRPS2 C7 IGFBP4 MYL9 OGN NHERF1 ITGA8 STX12 NAP1L2 CRYL1 BNC2 LXN NOP53 RCBTB2 G0S2 LYVE1 SLC22A4 SLITRK5 LRRC17 PAK3 BBS1 HOPX GSTM5 LRP2BP ALDH1A2 KLF4 ACSL5 PTPN3 IFT122 FAS ATP2C2 FYN KLK11 DES UBL3 NID1 DENND2B CBX6 ACKR1 RBKS ABCB1 TMC5 CRY2 ADAM28 RARRES1 SATB1 FBLN1 PDE8B RRAS SNAI2 LTBP4 ZMYND10 HOXB6 RGL1 TPM1 CDKL1 SPACA9 ELOVL5 SPAG7 DUOX1 CAV1 FTO CRISPLD2 TTC12 WBP1L UTP14C RAI2 MAST4 HLA-DQB1 PMP22 STX18 CD44 NR2F2 AMIGO2 TERF2 IGFBP5 SNED1 C3 ECM1 DIXDC1 NUCB2 SCGB1D2 ASTN1 ISOC1 SDCCAG8 CYB5R1 RGCC CALML4 ABHD6 PGR FHL5 OVGP1 GJB1 HSPA1L STARD13 CHGB CBX7 MMRN1 DNAI4 HSD17B11 FILIP1L KCNJ2 RTN1 GCLC SLC46A3 SNX7 ZBTB16 COQ4 STK39 CETN2 SCARA3 PROM1 CNDP2 GBA3 GAS7 IL20RA GCNT3 SORL1 ABCC4 ISYNA1 PRCP ERLIN2 IQCK VNN1 ADIRF SRD5A2 EMX2 AQP9 VCAM1 APOD SOBP C4BPA AKAP12 NR3C2 OSBPL1A OMD SPATA6 MRPS2 PLAC8 LIPA CDC50B LRRC49 EPB41L4B RBP1 LZTFL1 GEM TGFB1I1 CPD PDGFRA PLAT CX3CR1 RNF103 HBD SULT1A1 RPRM PPOX VRK3 LMO2 RAB25 DPYSL2 HIPK1 CD46 NUP62CL BNIP3L PPP1R7 ITGA6 IGFBP6 BEX1 COBL PCDH17 TENT5A FRY SPAG8 DET1 LTA4H SYNE1 RRAGD FOXO1 IFT56 CCDC181 CCL21 JAM2 PARVA JAM3 FOXJ1 KBTBD11 YWHAH SNCAIP MAPK10 ANG SLITRK3 SLC44A4 BLNK LGR5 RIBC2 SLC7A11 CAVIN2 FABP6 HBA2 CCDC69 ARMCX1 MAGEH1 ZFYVE21 CASQ2 ATF3 VEGFC FLRT2 EPS8 SERPINF1 DCN ACSM3 TNS2 HOXC4 KCNMA1 BTG1 S100A8 KCNN3 DHRS7B CRELD2 LETMD1 CREBL2 ZNHIT3 DDAH1 IFT38 ING3 HLF VNN2 NXF3 SERPINA6 PACRG EPB41L3 DNAH3 CD36 HLA-DPA1 GALNT10 CCDC170 PBLD FOXL2 LTF PLA2G4A TSPAN3 NME7 TSPAN8 ASRGL1 EPHX2 SERPINA5 CCDC28A SLC24A3 PCM1 HLA-DRA GHR FAIM NAP1L3 RASA1 GNG12 DZIP3 STXBP1 ATP10B GSPT2 LAMA2 SETBP1 RIMBP2 PALLD CCN2 STX8 ACSBG1 DMBT1 EFEMP1 IMPDH2 TPST2 AGT AQP1 OBP2A MSH3 CERT1 CXCL14 CIB1 PIERCE1 TMEM47 VLDLR SPRY1 TGFBR2 RAB36 NFKB1 NBR1 SPON2 HOXC6 RUVBL2 TFPI ANKMY2 NR2F1 ZNF423 APOC2 CHN2 CAB39 EFCAB6 WDR77 SMCO4 DNAH9 SAMM50 FAM8A1 CSRP1 SLC39A6 SPG11 LYRM1 VWF CHST4 NFIC IFITM2 SRR VPS13C PLPP3 TEKT2 FCGBP GULP1 THBD MFAP4 MYC REV3L BBS4 SESN1 C6 PTPRM DPP6 PLN NFE2L1 AQP3 SH3BP5 PLCL2 ZBTB38 ITM2A GOT2 CFAP20 CCL15 PDLIM1 RPGR FXYD1 HOXB2 NBL1 ADH6 TACC1 KCNJ16 PAX2 PJA2 ALCAM HOXB5 HLA-DRB1 CNN1 PTGDS DDB2 SRI PLS3 SLC28A3 UPK1B OSR2 DZANK1 PPP2R2B NMRK1 ST13 ALDH1A1 STC1 DPT SLC27A2 NDP GNE HRH1 RFTN1 CLU LITAF CLGN KCNB1 NELL2 PLPP2 FAM107A LAMA3 CRTAC1 CLDN10 NSG1 TST IGFBP7 CLXN RNASE4 GNB5 CFAP45 TCN1 FMOD FGF14 PTPRK NAT1 ADA2 ALDH1A3 EFHC1 EHF FBXL7 TRAF3IP2 NIBAN1 GUCY1A1 MAN1C1 TSPYL4 DLEC1 HLA-DPB1 PROS1 SOD3 STAT3 LYN IK ACP6 ATXN10 KCNMB2 B9D1 ZNF106 TACC2 TCEAL2 MAN2A1 LIMA1 ME1 FOXA2 ASPN DNAAF11 GCLM BIK CAT CYP1B1 MPDZ CYB5A CFD FDXR ECM2 CAMK2N1 CPEB1 DRC9 GNG11 SUSD6 CTSO C1orf115 TTC9 PYCARD RBPMS SQOR CHL1 POSTN GATA6 IGBP1 CORO2B NLRX1 PLPP1 HNF1B XK DAB2 TCTN1 CNGA1 RIMS2
